Paper: PMC9886283 (part 128 of 238)
Gene lists read by software from the paper's tables and supplementary files (Rummagene). Names were converted to human gene symbols, whatever the organism studied; row order is not kept.

Column: Table1.XLSX-target_module_dn_symbol-Unnamed_84
Caption: Click here for additional data file
Genes (2412): A4GALT AAGAB AAK1 AARSD1 ABCB6 ABCB7 ABCD1 ABCD2 ABCE1 ABCF2 ABCF3 ABHD17A ABI3BP ACACA ACAD10 ACADL ACAP2 ACD ACE ACKR4 ACOT8 ACP1 ACTB ACTL6B ACTMAP ACTN3 ACTR10 ACTR1A ACTR8 ACVR1 ACYP2 ADAM11 ADAM15 ADAM17 ADAM30 ADAMTSL2 ADARB2 ADCY3 ADCY8 ADGRA3 ADGRL4 ADH5 ADIPOR2 ADK ADM ADNP ADO ADSL AFG3L2 AGAP1 AGO3 AGPAT4 AGPAT5 AGRN AIDA AJAP1 AK1 AK2 AK4 AKAP3 AKAP8 AKIRIN1 AKR1A1 AKR1B1 AKR1B10 AKR1C3 AKR7A3 AKTIP ALAS1 ALDH7A1 ALDH8A1 ALDH9A1 ALDOA ALG3 ALG5 ALG8 ALKBH4 ALOX5AP ALPK1 AMIGO2 AMT ANAPC1 ANAPC10 ANAPC13 ANAPC15 ANAPC5 ANGEL1 ANGPTL2 ANKRA2 ANKRD1 ANKRD28 ANO3 ANP32A ANP32B ANXA2 ANXA4 ANXA5 ANXA7 AOAH AOC3 AP1G2 AP3B2 AP4E1 AP4M1 APAF1 APBB1 APBB3 APEX2 APOBR APOL3 APOO APRT APTX AQP5 AQP7 AQR ARAP3 ARF1 ARF5 ARFGAP1 ARFIP1 ARFIP2 ARG2 ARHGAP1 ARHGAP25 ARHGAP33 ARHGEF15 ARHGEF26 ARHGEF7 ARID4B ARL15 ARL2 ARL6IP4 ARMCX4 ARNT2 ARPC1B ARPC5 ARSF ASAH1 ASB8 ASCC3 ASF1B ASH2L ASL ASS1 ATAD2 ATAT1 ATF1 ATF5 ATF7IP ATF7IP2 ATG2A ATG4B ATMIN ATP10A ATP10B ATP13A2 ATP1A1 ATP1A3 ATP1B1 ATP1B3 ATP2A2 ATP5F1A ATP5F1C ATP5IF1 ATP5MC1 ATP5MC2 ATP5MC3 ATP5ME ATP5MF ATP5PD ATP6AP2 ATP6V0B ATP6V0E1 ATP6V0E2 ATP6V1B2 ATP6V1C1 ATP6V1D ATR ATXN7L3B AUP1 AURKA AVEN AVPR1A B2M B3GNT2 B4GALT4 BACE1 BACH1 BAG3 BAIAP2 BAK1 BAZ1B BBOX1 BBS10 BCAN BCHE BCL2A1 BCL2L1 BCL2L11 BCL2L13 BCL7A BCL7B BCR BECN1 BET1L BEX3 BICC1 BIRC5 BLK BLM BLMH BLNK BLTP1 BMP5 BNC1 BNIP3L BOP1 BORA BPHL BRCA1 BRD3OS BRD8 BRINP3 BRIX1 BRPF1 BRSK2 BRWD1 BSN BTN2A2 BTN3A3 BUB1 BUB1B BUB3 C11orf24 C11orf68 C19orf53 C1GALT1C1 C1QA C1QBP C1QTNF1 C1orf21 C2CD5 C3orf18 C5orf15 C9orf78 CA11 CA2 CA4 CA5B CACNA1C CACNA2D1 CACNA2D2 CACNB3 CACNG2 CACNG3 CACNG4 CACYBP CAD CADM3 CALCOCO1 CALD1 CALR CALU CAMK1 CAMK1G CANT1 CAPN10 CAPN15 CAPNS1 CARD14 CARF CASC3 CASP3 CASP5 CASP9 CASS4 CAST CAT CBFB CBLB CBX5 CBX6 CBY1 CCDC102B CCDC134 CCDC28B CCDC47 CCDC57 CCDC81 CCHCR1 CCL19 CCL20 CCL21 CCL8 CCN1 CCNA2 CCNB1 CCNB1IP1 CCNB2 CCND1 CCNF CCNG1 CCNG2 CCNL1 CCNL2 CCNT2 CCR1 CCR4 CCRL2 CCT3 CCT4 CCT5 CCT6A CCT8 CD151 CD164 CD1E CD2 CD209 CD22 CD226 CD300C CD302 CD33 CD37 CD59 CD69 CD7 CD79B CD81 CD93 CDC123 CDC23 CDC25A CDC27 CDC37L1 CDC42EP1 CDC42SE1 CDC45 CDC6 CDCA3 CDCA4 CDH11 CDH9 CDK1 CDK10 CDK13 CDK14 CDK4 CDK5R2 CDK7 CDKN1A CDKN1B CDKN2A CDKN3 CDON CELSR1 CEMIP2 CENPA CENPC CENPM CENPQ CEP162 CEP170B CEP295 CEP63 CEP85 CFAP20 CFAP410 CFAP44 CFAP46 CFAP74 CHAC1 CHAF1B CHD1 CHD7 CHD9 CHEK1 CHEK2 CHERP CHKA CHKB CHM CHMP1B CHMP2A CHMP4A CHMP7 CHPT1 CHRNA10 CHSY1 CIAO3 CIB2 CIDEA CINP CIRSR CIT CITED1 CKAP2 CKMT2 CKS2 CLASRP CLCC1 CLCN5 CLEC10A CLEC7A CLIC1 CLIC2 CLIC4 CLIP3 CLPB CLSTN1 CMA1 CMAS CMKLR1 CMPK1 CMTM6 CNGA1 CNKSR1 CNN3 CNNM1 CNNM4 CNOT1 CNOT7 CNP CNR2 CNTN1 CNTNAP1 COA1 COASY COG4 COG5 COL4A3 COL5A3 COL6A1 COLGALT1 COMMD10 COMMD3 COMMD4 COPA COPS4 COPZ1 COQ3 CORO1A CORO2A COTL1 COX17 COX6B1 COX6C COX8A COXFA4L2 CPA4 CPLANE1 CPNE3 CPSF4 CPSF6 CPSF7 CRADD CREB1 CRHR1 CRIPT CRK CROCC CRTAP CRYBG2 CRYZ CSE1L CSF2RB CSNK1A1 CSNK1G1 CSRNP3 CSRP1 CSTF2T CTBP1 CTBS CTCF CTNNBIP1 CTPS1 CTR9 CTSC CTSK CTSL CTSS CTSV CTSW CUTA CWC25 CWH43 CXCL10 CYB561 CYB5R3 CYC1 CYCS CYP27B1 CYP2D6 CYP3A4 CYP7A1 CYREN DAG1 DAGLA DAP DAP3 DAPP1 DBF4B DBNDD1 DBT DCAF1 DCAF11 DCAF15 DCK DCLRE1B DCPS DCTD DCTN4 DDAH1 DDB1 DDIT4 DDT DDX11 DDX25 DDX43 DDX50 DDX60 DECR1 DECR2 DENND1B DENND6B DERA DERL1 DES DET1 DEXI DFFA DGCR2 DGKA DHX15 DHX35 DHX40 DHX57 DIAPH1 DIO1 DIP2A DIPK1A DIPK2B DIS3 DKK2 DLG2 DLGAP1 DLGAP5 DNAAF1 DNAAF5 DNAH7 DNAI7 DNAJA3 DNAJB1 DNAJB5 DNAJB9 DNAJC16 DNAJC17 DNAJC8 DNAJC9 DNALI1 DNM1 DNM1L DNMT3A DOC2A DOCK6 DOCK9 DOLK DOP1B DPH2 DPT DPYSL2 DRAM1 DRC11 DRICH1 DSTYK DUS1L DUSP11 DUSP14 DUSP3 DUSP6 DVL3 DYM DYNLRB1 DYNLT3 DYRK1A DZIP1 E2F1 E2F5 E2F8 EBNA1BP2 ECHDC1 ECHDC3 ECI2 ECM1 EDF1 EDIL3 EED EEF1A1 EEF1AKMT3 EEF2 EFEMP1 EFL1 EFNB1 EFR3A EFR3B EGLN3 EGR2 EHBP1 EHBP1L1 EHD1 EHF EHMT1 EIF1 EIF1B EIF2S2 EIF3B EIF3E EIF3F EIF3I EIF3K EIF4A1 EIF4B EIF4H EIF5 EIF5A2 ELAVL1 ELF1 ELK3 ELL2 ELOA ELOB ELOVL4 ELOVL6 ELP1 ELP4 EMC6 EMC7 EML2 EML3 EMP1 EMP3 EMX2 ENO1 ENOPH1 ENTPD3 ENTPD6 ENTREP3 ENY2 EPB41L2 EPB41L4B EPHB1 EPHX3 EPN3 EPRS1 ERAL1 ERBB3 ERBIN ERC1 ERG28 ERGIC3 ERH ERO1A ESF1 ESPL1 ETFB ETV1 ETV7 EXOC3 EXOSC10 EXOSC4 EXOSC8 EXOSC9 EXT1 EZH1 EZH2 F10 F3 FAAP100 FABP5 FADS1 FADS3 FAH FAM107A FAM149A FAM162A FAM163A FAM169A FAM184A FAM193A FAM216A FAM50A FAM53B FANCC FANCI FAS FASTK FASTKD3 FAT1 FAT4 FAU FBN1 FBXL6 FBXO2 FBXO28 FBXO5 FBXO7 FCGBP FCGR2A FCGR2B FCGR2C FCHSD2 FDFT1 FDPS FDX1 FEN1 FER FERMT2 FFAR3 FGD2 FGFBP1 FH FIBP FILIP1L FIS1 FKBP10 FKBP11 FKBP14 FKBP15 FKBP1B FKBP3 FKBP9 FKTN FLNB FLT1 FNDC3A FOSL1 FOXA1 FOXC1 FOXD2 FOXF1 FOXJ3 FOXN1 FOXO3 FPR3 FRMPD4 FRS2 FRY FSTL1 FTL FTSJ1 FUS FUT3 FXYD7 FYCO1 G3BP1 G6PD GAA GABBR1 GABBR2 GABRA4 GABRA5 GABRB3 GABRG3 GAD2 GALE GALK2 GALNT1 GALNT6 GAS6 GATAD1 GATAD2A GATB GATD3 GCAT GCC1 GCDH GCFC2 GCK GDF10 GEMIN4 GEMIN6 GFUS GGNBP2 GINS1 GINS2 GJA1 GJA5 GK GLB1 GLOD4 GLRX3 GLRX5 GLT8D1 GLYR1 GMFG GMNN GMPPA GMPR GMPS GNA13 GNAI2 GNAS GNE GNG12 GNL3 GNL3L GNPDA1 GNRH1 GOLGA1 GOLGA5 GOLGA7 GOLGB1 GOLPH3 GOLT1B GPAA1 GPATCH8 GPI GPLD1 GPM6B GPN1 GPNMB GPR132 GPR143 GPR153 GPR157 GPR162 GPR19 GPR22 GPR4 GPR63 GPSM2 GPX4 GRAMD1C GREB1L GREM1 GRHL2 GRIK4 GRM3 GRN GRPEL1 GRSF1 GSDMB GSDME GSE1 GSPT1 GSS GSTK1 GSTP1 GSTZ1 GTF2A2 GTF2B GTF2E2 GTF2F2 GTF2H5 GTF2IRD1 GTPBP1 GTPBP3 GUSB GYG1 GYS1 GZMM H2BC11 H2BC21 H2BC5 HACD2 HAT1 HAUS4 HAX1 HDAC2 HDAC3 HDAC6 HEBP2 HERC5 HEXB HEY1 HIBCH HIF1A HIGD2A HINT1 HIPK1 HIPK2 HJURP HLA-C HLA-DQA1 HLA-DQB2 HLA-F HLCS HMG20A HMG20B HMGA2 HMGB2 HMGCS1 HMGN4 HMOX1 HNMT HNRNPA0 HNRNPAB HNRNPDL HNRNPM HNRNPUL1 HOOK1 HOXA5 HOXB2 HOXB5 HPR HPS4 HR HRK HSD17B10 HSD17B14 HSF2 HSP90AA1 HSP90B1 HSPA6 HSPA8 HSPB1 HSPB3 HSPB7 HSPBP1 HSPE1 HTN3 HYI IARS1 IARS2 IBTK ICAM1 ICAM3 ICOSLG IDUA IER5 IFI16 IFITM2 IFITM3 IFNAR1 IFNGR1 IFRD2 IFT22 IFT46 IFT56 IFT74 IGF1R IGF2R IGFBP3 IGFBP4 IGSF1 IK IL10 IL12RB2 IL16 IL18RAP IL1B IL20RA IL22RA1 IL2RA IL36G IL36RN ILF2 ILF3 ILK ILRUN IMP3 IMPDH2 INCENP ING1 ING3 INO80B INPP1 INPPL1 INSIG1 INTS12 INTS15 INTS5 INTS6 INTS8 INTS9 IPO5 IRAK1 IRF4 IRF7 IRX4 ISG20L2 ISOC2 IST1 ITGA10 ITGA6 ITGA7 ITGAE ITGAL ITGAX ITGB1 ITGB1BP2 ITGB2 ITGB5 ITM2B ITPKB ITPR3 ITSN1 JADE1 JAG1 JAK2 JAK3 JCAD JOSD1 JPT1 JUP KANK3 KANSL1L KANSL2 KARS1 KAT5 KAT7 KBTBD4 KCNAB3 KCNB1 KCNC4 KCND3 KCNG1 KCNH2 KCNH6 KCNJ2 KCNK10 KCNK7 KCNMB2 KCNN3 KCNQ1 KCNV1 KCTD13 KCTD2 KCTD20 KDELR1 KDELR2 KDM1A KDM2A KDM3A KHDRBS1 KHSRP KIAA0040 KIAA0319 KIF11 KIF14 KIF17 KIF18B KIF20A KIF23 KIF2A KIF2C KIF3A KIF4A KIFC1 KITLG KLF10 KLF12 KLF8 KLHDC3 KLHL12 KLHL22 KLHL3 KLK1 KLK12 KLKB1 KNTC1 KPNA2 KRT16 KRT6A KRT7 KTN1 LAGE3 LAMB4 LAMP3 LAMTOR5 LANCL1 LAP3 LAPTM4B LAT2 LBR LCMT1 LCN2 LDB3 LDHA LDHB LEPROT LGMN LIAS LIF LIG1 LIG3 LILRB5 LIMD1 LIMD2 LIMK1 LIMK2 LIMS1 LIN37 LIN7B LIPA LMTK2 LPGAT1 LRBA LRCH4 LRP2BP LRPAP1 LRPPRC LRRC20 LRRC40 LRRC47 LRRC59 LSM1 LSM3 LSM4 LSM5 LSM6 LSM7 LSM8 LSP1 LSS LTBP3 LUC7L LUC7L2 LYPLA1 LYVE1 LYZ MACF1 MACROD1 MAD2L1 MAFF MAG MAGEH1 MAGI2 MAGOHB MAK16 MAN2B1 MAN2C1 MANEA MAP2K2 MAP2K3 MAP2K7 MAP3K11 MAP3K12 MAP3K13 MAP3K4 MAP4 MAPK7 MAPK8 MAPK9 MAPKAPK2 MAPKBP1 MAPRE2 MAST1 MATCAP2 MAZ MBNL2 MBTD1 MC4R MCAT MCCC2 MCL1 MCM2 MCM3 MCM6 MCMBP MCOLN3 MCTS1 MDC1 MDH2 MDK MDN1 MED14 MED27 MED28 MED4 MED6 MED7 MEF2A MEGF8 MEGF9 MEIS1 MEIS2 MELK MEST METTL13 METTL22 METTL9 MFNG MGAT4C MGLL MICU2 MIER2 MIF MKI67 MKNK2 MKRN2 MLF1 MLST8 MLX MMP27 MMS19 MNAT1 MOCS1 MORF4L2 MPDU1 MPG MPHOSPH6 MPP1 MPRIP MPZL1 MR1 MRNIP MRPL12 MRPL13 MRPL16 MRPL17 MRPL19 MRPL20 MRPL23 MRPL24 MRPL3 MRPL40 MRPL42 MRPL44 MRPL9 MRPS12 MRPS16 MRPS2 MRPS27 MRPS28 MRPS30 MRPS31 MRPS33 MRPS34 MRPS35 MRPS7 MSR1 MSRB2 MSX1 MT1X MTERF3 MTHFD1 MTHFD2 MTHFD2L MTHFSD MTIF2 MTR MTSS1 MTSS2 MUS81 MVD MVK MXD3 MXD4 MXI1 MYC MYCBP MYCL MYDGF MYH10 MYH9 MYL6 MYL6B MYLIP MYO15B MYO16 MYO1C MYO1D MYO5A MYO9A MYO9B MYOF MYOM1 MYRF MYT1L N4BP2L2 NAA15 NAA35 NAB1 NACA NAE1 NAGK NAGLU NALF1 NAP1L1 NAPG NAT1 NAT10 NBPF10 NCAPD3 NCAPG NCAPH NCBP1 NCF4 NCOA6 NCOR2 NCR3 NCSTN NDUFA3 NDUFA6 NDUFA9 NDUFAB1 NDUFAF3 NDUFB3 NDUFB4 NDUFC1 NDUFS3 NDUFV1 NEB NECAP1 NECAP2 NEK11 NEK2 NEK7 NELFB NELL2 NEMF NEMP1 NENF NF1 NFATC2IP NFIB NFIC NFKBIA NFKBIL1 NFU1 NFYC NGF NGRN NHP2 NIN NINL NIPAL3 NIPSNAP1 NIPSNAP2 NISCH NIT1 NIT2 NKAPD1 NKRF NKX2-2 NLGN4Y NME4 NMT1 NMU NOAZFP NOC2L NOC3L NOCT NOD1 NOL11 NOL3 NOLC1 NONO NOP10 NOP56 NOSIP NOTCH1 NOTCH3 NOTCH4 NPDC1 NPEPPS NPM3 NPRL3 NPTX2 NPY1R NQO1 NR1D2 NR1H3 NR2F2 NR5A2 NRDC NRDE2 NRIP1 NRIP2 NRL NRP1 NRTN NSA2 NSD1 NSD2 NTAN1 NTM NTRK2 NUCKS1 NUDCD3 NUDT15 NUDT2 NUDT3 NUDT4 NUDT9 NUFIP1 NUP133 NUP155 NUP205 NUP37 NUP54 NUP58 NUP62 NUP85 NUP88 NUSAP1 NXPH3 NXT2 OARD1 ODF2 OGFOD2 OGG1 OLA1 OPCML OR10H3 ORAI3 ORC6 ORMDL2 OS9 OSBP2 OTUB2 OTUD4 OVOL1 OXA1L OXCT1 OXLD1 OXSR1 P2RY2 PA2G4 PACC1 PACS1 PAF1 PAFAH1B3 PAIP2B PAK2 PAK4 PALB2 PALS1 PAPPA PAPSS2 PARD6A PARM1 PARN PARP16 PARP2 PARP8 PAX3 PBK PCBD1 PCDH1 PCDHA9 PCDHB3 PCDHB6 PCGF1 PCGF2 PCGF3 PCK1 PCLAF PCM1 PCMT1 PCNA PCNX1 PCNX2 PCNX4 PCOLCE PCSK5 PCYOX1L PCYT1A PDCD2 PDCD6IP PDE10A PDE1B PDE1C PDE7B PDHX PDIA2 PDIA4 PDK3 PDLIM2 PDP1 PDSS1 PDZD7 PEA15 PEBP1 PEF1 PEG10 PEMT PES1 PEX10 PEX14 PFAS PFDN4 PFDN5 PFDN6 PFKP PFN1 PGAM1 PGBD5 PGD PGF PGM1 PGM5 PGRMC1 PGRMC2 PHACTR1 PHB2 PHF20L1 PHF24 PHGDH PHKA2 PHYH PI4K2A PI4KA PIGA PIGQ PIK3C2B PIK3CA PIK3CD PIK3IP1 PIK3R5 PILRA PIN1 PIP4K2A PIP4K2B PITPNA PITPNB PITPNM1 PKD1 PLA2G15 PLA2G4A PLA2G5 PLA2R1 PLCB4 PLCG1 PLCH2 PLEC PLEKHA5 PLEKHG3 PLEKHG6 PLEKHH3 PLEKHJ1 PLGRKT PLIN3 PLK1 PLN PLOD1 PLOD3 PLSCR3 PLSCR4 PLXNB3 PMAIP1 PMEPA1 PMF1 PMM2 PMPCB PMVK PNMA1 PNOC PNP POGZ POLE POLE2 POLE3 POLG2 POLI POLR1E POLR2D POLR2G POLR2I POLR3D POLR3E POLR3K POMGNT1 POP4 POP5 POP7 POU2F1 POU3F3 PPARA PPAT PPCS PPDPF PPIA PPIB PPIE PPP1R7 PPP1R9A PPP2R1A PPP2R3C PPP2R5E PPP4R1 PPP5C PPP6R3 PPRC1 PPT1 PRAF2 PRC1 PRDM1 PRDM13 PRDM5 PRDX1 PRELID3A PRIM1 PRIM2 PRKAG1 PRKCA PRKCD PRKCG PRKCI PRKD2 PRKDC PRKG1 PRKRA PRMT1 PRMT5 PRMT7 PROCR PRORP PRPF19 PRPF39 PRPF4 PRPS2 PRR14 PRR36 PRR7 PRRC2C PRSS16 PRSS23 PRUNE2 PSMA3 PSMA5 PSMA7 PSMB3 PSMB4 PSMB7 PSMB9 PSMC3 PSMC4 PSMD14 PSMD4 PSMD5 PSMD8 PSME1 PSME2 PSMG1 PSPH PSRC1 PTBP2 PTBP3 PTER PTGS1 PTK2B PTMA PTMS PTP4A2 PTPN12 PTPN2 PTPN22 PTPRB PTPRH PTPRK PTPRN PTPRU PTTG1 PUF60 PUS7 PXMP2 PYCR1 PYGB QDPR QRSL1 RAB20 RAB28 RAB38 RAB3A RAB3B RAB5A RABAC1 RABEPK RABL3 RACGAP1 RACK1 RAD21 RAD51B RAD51C RAE1 RAF1 RAI14 RALA RAMP1 RAMP2 RAN RANBP1 RANBP3 RANBP6 RANGAP1 RAP1A RAPSN RARG RARRES2 RASAL1 RASAL2 RASSF8 RBBP4 RBBP7 RBBP8 RBFOX2 RBM34 RBM4 RBMS1 RBMX RBMX2 RBPJ RBPMS RCBTB2 RCC1 RCC1L RCN1 RCN2 RCOR1 RDH5 RECQL4 REEP5 REPIN1 RER1 REST REXO2 RFC2 RFC4 RFNG RFTN1 RFX3 RGCC RGS1 RGS12 RHOB RIMBP2 RIMS1 RIPK1 RIPOR1 RIPOR2 RIT1 RITA1 RLIG1 RLN2 RNASE1 RNASEH2A RNASEL RND3 RNF130 RNF187 RNF19A RNF208 RNF25 RNF8 RNFT2 RNMT RNPS1 RO60 ROR2 RORC RPA1 RPAP2 RPH3AL RPIA RPL12 RPL13A RPL17 RPL18 RPL19 RPL23A RPL27 RPL27A RPL28 RPL30 RPL31 RPL32 RPL34 RPL35 RPL36 RPL37 RPL41 RPL6 RPLP2 RPN1 RPS12 RPS2 RPS23 RPS27A RPS29 RPS3 RPS4Y1 RPS6KA1 RPS6KA4 RPS6KA6 RPS9 RPSA RRAD RRAGD RREB1 RRM1 RRM2 RRP1B RRP9 RRS1 RSAD1 RSF1 RSU1 RTCB RTN1 RTN2 RTP4 RTRAF RUNX1 RUNX2 RUSC2 RUVBL1 RUVBL2 RWDD2B RXYLT1 S100A11 S100A13 S100A8 SACS SAE1 SAMD4A SAMD4B SAR1B SBF1 SCAF8 SCAMP5 SCAND1 SCARB1 SCARF1 SCCPDH SCFD1 SCG2 SCGB1D2 SCGN SCN1A SCN1B SCN2B SCN3A SCN4A SCP2 SCPEP1 SCRN3 SDC3 SDC4 SDHB SDHC SDR39U1 SEC11A SEC13 SEC14L1 SEC16A SEC22A SEC23A SEC23B SEC24A SEC61A1 SECISBP2L SELE SELENOT SEMA4A SEMA4G SEMA6D SENP3 SEPHS1 SERBP1 SERGEF SERINC3 SERPINA7 SERPINB13 SERPINE1 SETBP1 SETMAR SF3B5 SFI1 SFPQ SFRP4 SGCB SGPL1 SH2D3A SH3BGRL3 SH3BP5 SH3GL1 SH3GL3 SH3TC1 SH3YL1 SHANK2 SHB SHCBP1 SHFL SHLD2 SHOC2 SIDT2 SIGIRR SIGLEC7 SIPA1L1 SIRT5 SIT1 SIVA1 SKA1 SKI SKIC2 SKP2 SLC11A2 SLC12A4 SLC14A2 SLC20A1 SLC25A15 SLC25A23 SLC25A3 SLC25A44 SLC26A6 SLC27A2 SLC28A3 SLC2A11 SLC2A5 SLC35A1 SLC35A5 SLC35F2 SLC35H1 SLC37A4 SLC38A1 SLC39A6 SLC41A3 SLC43A1 SLC44A1 SLC46A3 SLC50A1 SLC52A1 SLC5A6 SLC6A11 SLC6A12 SLC6A9 SLC7A4 SLC7A6 SLC7A8 SLC8A1 SLC8A2 SLC9A2 SLC9A8 SLCO2A1 SLIRP SLIT1 SMAD2 SMAD9 SMAGP SMARCA4 SMARCC1 SMC3 SMC4 SMC6 SMG5 SMIM7 SNAP29 SNAP91 SNAPC1 SNAPC2 SNAPC4 SNCA SNF8 SNRNP25 SNRPA SNRPD1 SNRPD2 SNRPD3 SNRPE SNRPF SNTA1 SNTB2 SNW1 SNX10 SNX13 SNX17 SNX24 SNX4 SNX6 SOAT1 SOCS1 SON SORBS3 SORCS3 SORD SOS1 SOX10 SOX12 SOX15 SOX17 SOX21 SOX4 SP3 SPAG6 SPAG7 SPATA2 SPATA20 SPATA2L SPATA7 SPATS2L SPDEF SPDL1 SPEG SPG11 SPIDR SPN SPON2 SPOP SPOUT1 SPRED2 SPSB3 SPTAN1 SPTB SQSTM1 SRD5A1 SREBF2 SREK1 SRGN SRM SRP54 SRPK2 SRPK3 SRPRB SRPX SRRM1 SRRT SRSF1 SRSF11 SRSF3 SRSF5 SRSF7 SSNA1 SSR1 ST18 ST7 STAMBP STAP1 STARD5 STAT2 STAT6 STEAP1B STEEP1 STIL STK17A STK25 STMN1 STRN STUM STX2 STX4 STXBP1 STYK1 SUB1 SUCLG2 SUGP1 SULT2B1 SUMO3 SUPT4H1 SUPT6H SUPT7L SUSD4 SUSD5 SUV39H1 SUZ12 SYNCRIP SYNDIG1 SYNRG SZT2 TADA3 TAF1C TAF2 TAF5L TAF9 TAGLN2 TAGLN3 TALDO1 TARS1 TARS2 TAS2R16 TASP1 TAX1BP3 TBC1D16 TBC1D17 TBC1D19 TBC1D4 TBCB TBCD TBL1X TBL2 TBP TBR1 TBX1 TBX5 TCEA1 TCEA2 TCEAL4 TCERG1 TCF21 TCF4 TCN1 TECR TEF TEFM TERF1 TERF2IP TERT TET3 TEX264 TFAM TFEB TFG TFIP11 TFPI2 TFR2 TGFB1I1 TGFB3 TGFBR1 TGIF2 TGM2 THAP7 THBS2 THBS4 THSD7A THUMPD2 THY1 TIA1 TIAL1 TIMCC TIMM10 TIMM13 TIMM17A TIMM8B TIMM9 TIMP3 TIPIN TK2 TKT TLE4 TLK2 TLN1 TM6SF1 TM9SF2 TM9SF3 TMCO1 TMED1 TMED10 TMED3 TMED5 TMEFF1 TMEM100 TMEM106B TMEM106C TMEM109 TMEM135 TMEM147 TMEM14A TMEM14B TMEM164 TMEM168 TMEM184C TMEM185B TMEM204 TMEM242 TMEM259 TMEM267 TMEM38B TMEM47 TMEM50A TMEM74B TMEM87A TMEM97 TMOD3 TMPO TMSB10 TMT1A TMX1 TMX2 TNFAIP2 TNFRSF10D TNFRSF11A TNFRSF17 TNFRSF21 TNFRSF4 TNFSF10 TNFSF8 TNK2 TNKS2 TNNI3 TNRC6B TNS1 TOB2 TOE1 TOLLIP TOM1 TOM1L1 TOMM34 TOMM70 TOP2A TOP2B TOP3B TP53 TPCN1 TPM1 TPPP3 TPR TPRA1 TPX2 TRA2A TRABD TRAF3IP2 TRAK2 TRAM2 TRAP1 TRAPPC11 TRAPPC3 TRAPPC4 TRAPPC6A TRHDE TRIB3 TRIM14 TRIM21 TRIM25 TRIM28 TRIM3 TRIM46 TRIM62 TRIO TRIP11 TRIP12 TRIP4 TRMT1L TRMT61A TROAP TRPC4 TRPC6 TRPM3 TRPV2 TSC22D1 TSGA10 TSKS TSNAX TSPAN14 TSPAN3 TSPAN4 TSPO TSPYL4 TST TTC19 TTC22 TTI2 TTK TTLL5 TTLL7 TTYH1 TUBB TUBB4B TUFM TUT1 TWF2 TXLNA TXN TXNDC9 TXNL4A TXNRD1 TYMS TYROBP TYRP1 TYW2 U2SURP UAP1 UBA2 UBAC1 UBAP2L UBE2C UBE2D2 UBE2D4 UBE2E1 UBE2L3 UBE2S UBE2Z UBE3A UBE4B UBIAD1 UBP1 UBXN7 UCHL1 UFM1 UGDH UNC119B UNC13A UQCR10 UQCRQ URB2 URGCP URI1 UROD UROS USF2 USP10 USP14 USP16 USP27X USP33 USP34 USP47 USP48 USP7 USP8 UTP11 UTP18 UTP3 UTP6 UXT VAC14 VAMP3 VAPA VAPB VASH1 VAT1 VAV1 VCPKMT VDAC2 VDR VEGFA VGLL4 VHL VILL VKORC1 VPS11 VPS28 VPS4A VRK1 VSIG10 VSIG4 VWA1 WARS1 WASL WBP11 WDR1 WDR11 WDR26 WDR37 WDR43 WDR74 WDTC1 WHR1 WHRN WNT6 WNT7A WSB2 WSCD1 WWC2 XCL1 XPNPEP3 XPOT XYLT1 YBX3 YEATS4 YIF1A YLPM1 YME1L1 YRDC YTHDC1 YTHDF2 YTHDF3 YWHAE ZBBX ZBED1 ZBTB10 ZBTB17 ZBTB7B ZCCHC10 ZCCHC24 ZDHHC6 ZFAND3 ZFP69B ZMAT4 ZMYND10 ZNF10 ZNF133 ZNF135 ZNF154 ZNF174 ZNF185 ZNF215 ZNF225 ZNF227 ZNF253 ZNF254 ZNF33B ZNF34 ZNF350 ZNF365 ZNF391 ZNF395 ZNF423 ZNF44 ZNF442 ZNF444 ZNF451 ZNF473 ZNF500 ZNF550 ZNF557 ZNF580 ZNF623 ZNF638 ZNF646 ZNF671 ZNF672 ZNF7 ZNF711 ZNF862 ZNHIT3 ZNRD2 ZSCAN32 ZYX ZZEF1
